Paper: PMC13041689
Source: Rummagene, which extracts columns of genes from supplementary tables. Genes are given as human symbols even where the study used another organism, and not in the table's order.

Column: jciinsight-11-190031-s007.xlsx-5KO_UT_vs_5KO_IFN-Gene_Symbol
Genes (955): AAMDC, ABCA1, ABCA3, ABCB9, ABHD15, ABHD16A, ABHD17A, ABHD8, ACO1, ACYP2, ADAR, ADCY6, ADGRA3, ADGRB2, ADGRE5, ADGRL1, ADRA1B, ADRB2, AFAP1, AFMID, AGAP1, AGBL5, AGFG2, AGPAT1, AGTRAP, AHCY, AIDA, AKAP12, AKTIP, ALDOA, ALYREF, AMIGO2, AMN1, ANAPC15, ANGPTL4, ANKFY1, AP1S3, AP5S1, APOBEC3B, APOBEC3F, APOBEC3G, APOL1, APOL2, APOL3, APOL6, ARHGAP26, ARHGAP31, ARHGAP35, ARHGAP45, ARHGEF35, ARHGEF40, ARHGEF5, ARID1A, ARID3A, ARID5A, ARL2BP, ARL4D, ARMC9, ARMCX1, ARMCX5, ARRB1, ARRDC3, ARSK, ATAD3A, ATG4D, ATP10A, ATP10D, ATP5PB, ATP8B2, ATP9A, ATXN7, AURKA, AZI2, B3GALNT1, B4GALT5, BAG1, BAK1, BARD1, BATF2, BAZ1A, BCAR3, BCL2L13, BCL7C, BHLHE40, BICD1, BIRC2, BIRC3, BIRC5, BLZF1, BMPR2, BOLA2, BPGM, BST2, BTBD1, BTBD2, BTC, BTN2A1, BTN3A1, BTN3A2, BUB1B, C11orf86, C16orf95, C3orf52, C4orf33, C5orf15, C5orf22, CA13, CABLES1, CABYR, CALCOCO2, CALD1, CALM3, CAMK1, CAMLG, CAPZA2, CARHSP1, CASP1, CASP3, CASP4, CASP7, CASP8, CASP9, CAV2, CBFB, CC2D2B, CCDC102A, CCDC184, CCDC71L, CCDC82, CCDC85C, CCDC9, CCL2, CCNL1, CCT7, CCZ1, CCZ1B, CD164, CD274, CD47, CD83, CD99L2, CDC123, CDC25B, CDC6, CDH3, CDK17, CDKN1A, CDKN2AIP, CDKN2C, CENPO, CEP15, CEP164, CEP85, CERK, CERS2, CGAS, CHAF1A, CHKA, CHMP5, CKS2, CLDN1, CLDN12, CLDN23, CLEC2B, CLIC3, CLK1, CMPK2, CMTM3, CMTR1, CNEP1R1, CNP, COL22A1, COL27A1, COPS5, COQ10B, COQ5, COTL1, COXFA4L3, CPEB2, CREBRF, CRTAP, CSF1, CSNK1D, CSNK2A3, CSRNP1, CTSS, CUBN, CX3CL1, CXorf38, CYP1A1, CYP1B1, CYP2J2, CYP51A1, CYTH1, CYTH4, DAGLB, DBF4B, DCAF5, DCK, DDO, DDX17, DDX5, DDX60, DDX60L, DENND3, DGAT2, DHCR7, DHRS13, DHX58, DIO3, DLL1, DMPK, DNAJA1, DNAJB5, DNPEP, DPY19L1, DSP, DTX3L, DUSP5, DYNLT3, E2F1, E2F2, E2F7, EDN1, EEF1A1, EEF1D, EFNB1, EFNB2, EFR3A, EHD1, EHD4, EIF2AK2, EIF2B4, EIF2S2, EIF2S3B, EIF5A, ELF1, ELMOD1, ELOVL2, EMC6, EPB41L4B, EPHB4, EPSTI1, ERAP1, ERAP2, ERF, ERO1A, ETFB, ETS2, ETV6, ETV7, EVPL, EXOC3L1, F2RL1, FADS2, FAM111A, FAM114A1, FAM13B, FAM167B, FAM24B, FAM3A, FAM3C, FAM76A, FAM76B, FANCF, FASN, FASTKD2, FBL, FBLIM1, FBRS, FBXO6, FDPS, FKBP1A, FKBP4, FMR1, FNBP1, FOSB, FOXK2, FOXM1, FRA10AC1, FRMPD3, FST, FXR2, FZD2, GAB3, GADD45A, GATA3, GBP1, GBP3, GBP4, GCA, GCNT4, GEMIN4, GET4, GFPT2, GGA2, GGCT, GIMAP2, GINS2, GIT1, GJA1, GJD3, GMIP, GNB3, GNB4, GPI, GPR180, GPR37, GPRC5A, GPRIN2, GPS2, GSDMD, GSE1, GSTO1, GTF2A2, GTF2H2, GTF2H2C, GTF2I, GTPBP2, H2AC11, H2AC14, H2AC25, H3-3A, H3-3B, H3-5, H3C2, HAPLN3, HAS3, HBEGF, HCAR1, HDAC9, HDGF, HDX, HECTD4, HECW2, HELB, HELZ2, HERC5, HERC6, HIKESHI, HIRIP3, HIVEP1, HIVEP2, HLA-B, HLA-C, HLA-E, HLA-F, HMOX1, HNF4G, HNRNPA1L2, HNRNPA1L3, HNRNPH3, HNRNPL, HNRNPUL2, HOXC13, HRH1, ICAM1, ID2, IFI16, IFI27, IFI35, IFI44, IFI44L, IFI6, IFIH1, IFIT1, IFIT2, IFIT3, IFIT5, IFITM1, IFNGR1, IGFBP3, IGSF8, IL15, IL15RA, IL1R1, IL1RAP, IL22RA1, IL27RA, IL33R, IL4I1, IL7, INAFM2, INCENP, INHBA, INHBB, INKA1, INSIG1, INTS12, INTS6L, IQGAP3, IRAK2, IRF1, IRF2, IRF2BP1, IRF7, IRF9, ISG15, ISG20, ITGA5, JAK1, KAT7, KATNBL1, KCNH4, KCNIP2, KCNK3, KCTD11, KIAA1549, KIF1A, KIF20A, KIF4B, KLC1, KLF10, KLHDC3, KLHL36, KRABD2, KRT80, L3MBTL3, LACTB, LAMA5, LAMB3, LAMP3, LAP3, LAPTM4A, LAT2, LCLAT1, LDLR, LFNG, LGALS3BP, LGALS9, LIMA1, LIMS1, LIN7C, LIPA, LITAF, LMO2, LNPEP, LONRF2, LRATD2, LRFN5, LRIF1, LRIG3, LRRC20, LRRC3, LSS, LTAP1, LY6K, LYPD5, LYSMD2, LZTS2, MAD2L1BP, MAF1, MAK, MALL, MANEAL, MAP3K3, MAP3K6, MAP3K9, MAP9, MAPK8IP2, MAPKAP1, MARVELD2, MASTL, MATR3, MAZ, MB21D2, MBD2, MBP, MCM2, MEPCE, MLKL, MLLT1, MMP14, MOB3C, MORC3, MOV10, MPHOSPH6, MPND, MRPL46, MRPS18C, MRPS28, MSX1, MT1E, MT1X, MTCH2, MTERF1, MTFP1, MTHFS, MTSS2, MVD, MX1, MX2, MXD1, MYD88, MYH14, MYO18A, MYRIP, N4BP1, NACC1, NACC2, NAV1, NBEAL2, NBL1, NBN, NCAPD2, NDRG1, NDUFS7, NEK2, NEK7, NEURL3, NFATC2, NFE2L2, NFE2L3, NFIC, NFIX, NFKB2, NFKBIA, NHP2, NHSL3, NIPSNAP3A, NKX3-1, NLRC5, NLRP3, NME2, NMI, NOCT, NOD1, NOMO1, NOMO3, NOTCH1, NPM3, NPTX1, NT5C3A, NT5DC2, NT5E, NUAK2, NUDCD1, NUMA1, NUP210, OAS1, OAS2, OAS3, OASL, OCLN, ODC1, ODF2L, OGFR, OLFM2, ONECUT3, OSMR, OSR2, OTUD3, OTUD4, OXNAD1, PABIR3, PABPC3, PABPC4, PAGR1, PANX1, PARD6A, PARP10, PARP12, PARP14, PARP4, PARP8, PARP9, PC, PCGF5, PCTP, PCYT2, PDE7A, PDXK, PER1, PFDN4, PFKFB4, PGAM1, PGAM4, PGAM5, PGPEP1, PHACTR4, PHB1, PHF11, PHRF1, PIGW, PIK3CD, PIM1, PLAU, PLAUR, PLCD3, PLCXD1, PLEK2, PLEKHA4, PLEKHF1, PLEKHN1, PLPPR3, PLSCR1, PMAIP1, PML, PMP22, PMPCB, PNPT1, PNRC1, PNRC2, POLD4, POTEE, PPAN, PPIB, PPL, PPM1G, PPM1K, PPP2R2B, PQBP1, PRADC1, PRC1, PRKAB2, PRKCD, PRKD2, PRMT5, PROB1, PRRC2A, PRRG1, PRSS22, PRXL2C, PSD4, PSMA6, PSMB8, PSMB9, PSMC3, PSMC5, PTGER2, PUSL1, PWWP2A, PXMP4, PXYLP1, RAB13, RAB35, RAB43, RAB5IF, RAB7B, RAB8A, RAB8B, RABGEF1, RABL6, RAI1, RAMAC, RASGRP3, RBCK1, RBFA, RBIS, RBM15, RBM24, RBM33, RBM43, RBM7, RBMS1, RCAN1, REC8, RELB, RET, RFC2, RFX5, RGS17, RGS20, RHOB, RHOF, RHPN2, RICTOR, RIGI, RIMKLB, RIPK2, RMI2, RNASEL, RNF114, RNF121, RNF125, RNF128, RNF144A, RNF19B, RNF25, RNF31, RNF40, RNFT2, RPL11, RPL13A, RPL17, RPL18A, RPL22, RPL26, RPL27, RPL30, RPL39, RPL41, RPL7, RPL8, RPS13, RPS15A, RPS23, RPS6KB2, RPSA2, RRP7A, RSAD2, RTEL1, RTL10, RTP4, RUBCN, RUMY1, RUMY4, RUSC1, S1PR2, SAMD11, SAMD4A, SAMD9, SAMD9L, SAMHD1, SAPCD2, SART1, SBK1, SCAMP1, SCAP, SCARA3, SCARB2, SCLT1, SCMH1, SDCBP, SDR39U1, SEC24D, SEC61G, SECTM1, SEMA6B, SEMA7A, SERPINB1, SERPINB9, SERPINE1, SERTAD1, SFT2D1, SH2B3, SHFL, SHISA5, SHISAL1, SIK1, SIL1, SIX1, SLC15A3, SLC16A14, SLC25A10, SLC25A24, SLC25A28, SLC26A11, SLC35F6, SLC3A2, SLC41A2, SLC45A4, SLC4A8, SLC71A1, SLC71A2, SLC7A5, SLC8B1, SLCO4A1, SLFN12, SLFN5, SMAD7, SMARCA5, SMN1, SMN2, SNF8, SNRPN, SNX6, SOBP, SOCS1, SOX13, SP100, SP110, SP140L, SPATS2L, SPC24, SPHK1, SPNS2, SPTBN2, SQSTM1, SRA1, SRCAP, SREBF1, SRP9, SRXN1, SSTR2, STAT1, STAT2, STEAP1, STEAP2, STING1, STK17A, STOM, STRIP2, STX11, STX12, STX17, SUMO2, SUN2, SUPT4H1, SUV39H1, SYNJ2BP, SYT1, TACC2, TAF10, TAF1L, TAF4, TANGO2, TAP1, TAP2, TAPBP, TBC1D14, TBC1D8, TBX15, TBXA2R, TCF7, TDRD7, TENT5A, TFAP2C, TFB1M, TFG, TGM2, THAP6, THBD, THBS1, THEMIS2, THUMPD2, TIGAR, TIMM21, TIMMDC1, TIPARP, TIPE1, TIPE3, TJP1, TJP2, TLE4, TLN2, TLR3, TMED1, TMEM140, TMEM229B, TMEM267, TMEM41B, TMEM51, TMEM54, TMEM62, TMEM67, TMEM92, TMEM97, TNFAIP1, TNFAIP3, TNFAIP8, TNFRSF10B, TNFRSF10D, TNFRSF11A, TNFRSF19, TNFRSF1B, TNFSF10, TNRC6C, TOM1L2, TPBG, TPRN, TRA2A, TRAF1, TRAF5, TRAF7, TRANK1, TRAPPC5, TRIM14, TRIM21, TRIM22, TRIM25, TRIM26, TRIM38, TRIM5, TRIM56, TRIM69, TSC22D1, TSC22D3, TSPAN12, TSPAN9, TTC28, TTC38, TTC39B, TTC4, TTLL12, TUBA4A, TUFT1, TVP23B, TXNDC5, TYMP, UBA7, UBAP2L, UBB, UBE2B, UBE2D1, UBE2L6, UBE2M, UBFD1, UCHL3, UCK2, UCP2, UGDH, ULK1, UNC93B1, UQCC3, USP18, USP43, VAPA, VDAC2, VDR, VEGFC, VIM, VMA12, VPS4A, VSIG10L, VTI1B, VWA5A, WBP1, WDR55, WDR62, WHAMM, WSB1, WT1, XAF1, XBP1, XPC, YBX1, ZBED3, ZBTB33, ZBTB42, ZC2HC1A, ZC3HAV1, ZCCHC10, ZCCHC2, ZCCHC9, ZDHHC4, ZFP36L1, ZFPL1, ZMYM3, ZMYM6, ZNF107, ZNF136, ZNF273, ZNF287, ZNF358, ZNF467, ZNF48, ZNF512B, ZNF641, ZNF710, ZNF768, ZNF780B, ZNFX1, ZRANB3, ZUP1
